Gene lists read by software from the paper's tables and supplementary files (Rummagene). Names were converted to human gene symbols, whatever the organism studied; row order is not kept.

Genes (778): ABCA3, ABCA4, ABCB6, ABCC2, ABCC6, ABHD12, ABHD5, ACBD5, ACD, ACO2, ACTA1, ACTA2, ACTB, ACTG1, ACVRL1, ADAM9, ADAMTS10, ADAMTS17, ADAMTS18, ADAMTSL4, ADAR, ADGRA3, ADGRV1, ADIPOR1, AFG3L2, AGBL5, AGK, AGPS, AGRN, AGXT, AHI1, AIPL1, ALDH18A1, ALDH1A3, ALDH3A2, ALMS1, ANAPC1, ANO10, ANO5, ANTXR1, AP3B1, AP4M1, AP5Z1, APC, APTX, ARL13B, ARL2BP, ARL3, ARL6, ARMS2, ARSB, ARSL, ASAH1, ASB10, ASPM, ASRGL1, ATF6, ATL1, ATM, ATP13A2, ATP1A3, ATP2C1, ATP6V0A2, ATP7A, ATP7B, ATXN10, ATXN7, AUH, B3GALNT2, B3GLCT, B4GALNT1, B4GAT1, B9D1, BAP1, BBIP1, BBS1, BBS10, BBS12, BBS2, BBS4, BBS5, BBS7, BBS9, BCOR, BEST1, BFSP1, BFSP2, BLM, BLOC1S3, BLOC1S6, BMP4, BRAF, C19orf12, C1QTNF5, C2, C3, C9, CA4, CABP4, CACNA1F, CACNA2D4, CAPN3, CAPN5, CAV1, CAV3, CBS, CC2D2A, CCM2, CDH23, CDH3, CDHR1, CDK5RAP2, CEP135, CEP152, CEP164, CEP250, CEP290, CEP41, CERKL, CFAP410, CFAP418, CFB, CFH, CFI, CFL2, CHAT, CHD7, CHM, CHMP1A, CHMP4B, CHN1, CHRDL1, CHRNG, CHST6, CIB2, CISD2, CLCN7, CLN3, CLN5, CLN6, CLN8, CLRN1, CNBP, CNGA1, CNGA3, CNGB1, CNGB3, CNNM4, CNTN1, COASY, COL11A1, COL11A2, COL18A1, COL2A1, COL3A1, COL4A1, COL4A4, COL4A5, COL6A2, COL6A3, COL8A2, COL9A1, COL9A2, COLEC11, COLQ, COX10, COX15, COX7B, CPAP, CPLANE1, CRB1, CREBBP, CRPPA, CRX, CRYAA, CRYAB, CRYBA1, CRYBA2, CRYBA4, CRYBB1, CRYBB2, CRYBB3, CRYGB, CRYGC, CRYGD, CRYGS, CSPP1, CST3, CTC1, CTDP1, CTNNA1, CTSA, CTSD, CTSF, CUBN, CX3CR1, CYLD, CYP1B1, CYP27A1, CYP2U1, CYP4V2, CYP7B1, DAG1, DBH, DCN, DDHD2, DDX59, DHCR7, DHDDS, DHODH, DHX38, DMD, DMPK, DNA2, DNAJC19, DNAJC5, DNM2, DOK7, DRAM2, DRD5, DTHD1, DTNBP1, DYSF, EBP, EDARADD, EDN3, EDNRB, EEF2, EFEMP1, EFEMP2, ELOVL4, ELP1, EMC1, EMD, EP300, EPG5, EPHA2, ERCC1, ERCC2, ERCC3, ERCC6, ERCC8, ERLIN2, ESCO2, EXOSC2, EXOSC3, EYS, FA2H, FAM161A, FBLN5, FBN1, FBN2, FGF10, FGFR1, FGFR2, FGFR3, FHL1, FKRP, FKTN, FLNA, FLVCR1, FMR1, FOXC1, FOXE3, FOXL2, FRAS1, FREM1, FREM2, FRMD7, FSCN2, FTL, FUCA1, FYCO1, FZD4, GABRB1, GALC, GALE, GALK1, GALNS, GALT, GBA1, GBA2, GCM2, GCNT2, GDF2, GDF3, GDF6, GFAP, GFER, GJA1, GJA3, GJA8, GJB2, GLB1, GM2A, GMPPB, GNAS, GNAT1, GNAT2, GNB3, GNPAT, GNPTG, GNS, GP1BA, GPR143, GPR179, GRHPR, GRIP1, GRK1, GRM6, GRN, GUCA1A, GUCA1B, GUCY2D, GUSB, HARS1, HCCS, HDAC8, HESX1, HEXA, HFE, HGD, HGSNAT, HK1, HMCN1, HMGB3, HMX1, HOGA1, HPD, HPS1, HPS3, HPS4, HPS5, HPS6, HSF4, HSPD1, HSPG2, HTRA1, HYAL1, HYCC1, IARS2, IDH3B, IDS, IDUA, IFT140, IFT172, IFT27, IFT38, IGBP1, IKBKG, IMPDH1, IMPG1, IMPG2, INPP5E, INVS, IQCB1, IRF6, ITGA2B, ITGA7, ITGB3, ITM2B, ITPR1, JAG1, JAM3, KCNC3, KCND3, KCNH2, KCNJ10, KCNJ13, KCNJ2, KCNQ1, KCNV2, KCTD7, KDM6A, KERA, KIAA1549, KIF11, KIF1A, KIF21A, KIF5A, KIF7, KIFBP, KIT, KIZ, KLHL7, KMT2D, KRAS, KRT12, KRT3, LAMA1, LAMA2, LAMA3, LAMB2, LAMB3, LAMC2, LARGE1, LCA5, LCAT, LIM2, LMNA, LMX1B, LONP1, LOXL1, LRAT, LRIT3, LRMDA, LRP5, LRPAP1, LTBP2, LTBP4, LYST, LZTFL1, MAB21L2, MAF, MAK, MAN2B1, MANBA, MAP2K1, MAPKAPK3, MAPT, MARS2, MC1R, MCOLN1, MCPH1, MERTK, MFN2, MFRP, MFSD8, MID1, MIP, MITF, MKKS, MKS1, MLPH, MMACHC, MPZ, MRE11, MSH2, MSMO1, MSTN, MT-ATP6, MT-ND1, MTM1, MTPAP, MTRFR, MVK, MYH11, MYH7, MYLK, MYO7A, MYOC, MYOT, NAA10, NAGLU, NBAS, NDP, NEB, NEK2, NEU1, NEUROD1, NF2, NFIX, NHP2, NHS, NIPA1, NIPBL, NMNAT1, NOD2, NOP10, NOTCH2, NPC1, NPC2, NPHP1, NPHP3, NPHP4, NR2E3, NR2F1, NRAS, NRL, NSD1, NTF4, NYX, OAT, OCA2, OCRL, OFD1, OPA1, OPA3, OPN1LW, OPN1MW, OPN1SW, OPTN, OR2W3, OSTM1, OTX2, P3H2, PABPN1, PANK2, PAX2, PAX3, PAX6, PCARE, PCDH15, PCYT1A, PDE6A, PDE6B, PDE6C, PDE6G, PDE6H, PDK3, PDZD7, PEX1, PEX10, PEX11B, PEX12, PEX13, PEX14, PEX16, PEX2, PEX26, PEX5, PEX6, PEX7, PGK1, PHF6, PHOX2A, PHYH, PIGL, PIK3R1, PIKFYVE, PITPNM3, PITX2, PITX3, PKP1, PLA2G5, PLA2G6, PLEC, PLG, PLK4, PLOD1, PNPLA6, POC1B, POLG, POLG2, POLR1C, POMGNT1, POMGNT2, POMK, POMT1, POMT2, PORCN, PPT1, PRCD, PRDM13, PRDM5, PRIMPOL, PRKCG, PRKG1, PROM1, PRPF3, PRPF31, PRPF4, PRPF6, PRPF8, PRPH2, PRPS1, PRSS56, PRX, PTCH1, PTCH2, PTH, PTPN11, PXDN, PYCR1, RAB18, RAB27A, RAB28, RAB3GAP1, RAB3GAP2, RAD21, RAF1, RARB, RARS2, RAX, RAX2, RB1, RBP3, RBP4, RCBTB1, RD3, RDH11, RDH12, RDH5, RECQL4, REEP1, RGR, RGS9, RGS9BP, RHO, RIMS1, RLBP1, RNASEH1, ROBO3, ROM1, RP1, RP1L1, RP2, RP9, RPE65, RPGR, RPGRIP1, RRM2B, RS1, RTN2, RTN4IP1, RXYLT1, RYR1, SAG, SALL1, SALL4, SCN4A, SDCCAG8, SELENON, SEMA3E, SEMA4A, SEPSECS, SETX, SF3B4, SGCA, SGCB, SGCD, SGCG, SHH, SHOX, SIL1, SIX6, SLC16A12, SLC24A1, SLC24A5, SLC25A4, SLC25A46, SLC26A4, SLC2A10, SLC33A1, SLC45A2, SLC4A11, SLC4A4, SLC7A14, SLITRK6, SMAD3, SMC1A, SMOC1, SMPD1, SNAI2, SNRNP200, SNX10, SOD2, SOS1, SOX10, SOX2, SPATA7, SPG11, SPG7, SPINK5, SPP2, SPTBN2, STIL, STK11, STRA6, STS, SURF1, SYNE1, SYNE2, SYT14, TACO1, TACSTD2, TAT, TBC1D20, TBX1, TCAP, TCF4, TCIRG1, TCOF1, TCTN1, TCTN2, TCTN3, TDRD7, TEAD1, TERT, TFAP2A, TFAP2B, TGFB2, TGFB3, TGFBI, TGFBR1, TGFBR2, TGM6, TIMM8A, TIMP3, TINF2, TLR2, TLR4, TMEM126A, TMEM138, TMEM216, TMEM231, TMEM237, TMEM67, TNFRSF11A, TNFSF11, TNNT1, TNXB, TOPORS, TP63, TPM2, TPM3, TPP1, TREX1, TRIM32, TRIM37, TRNT1, TRPM1, TRPV4, TSC1, TSC2, TSEN2, TSEN34, TSEN54, TSPAN12, TTBK2, TTC21B, TTC8, TTLL5, TTN, TTR, TUB, TUBA8, TUBB3, TUBGCP4, TUBGCP6, TULP1, TWIST1, TYR, TYRP1, UBIAD1, UCHL1, UNC119, UROD, USH1C, USH1G, USH2A, VAX1, VCAN, VHL, VIM, VRK1, VSX1, VSX2, WASHC5, WDPCP, WDR19, WDR36, WFS1, WHRN, WRAP53, WRN, WWOX, XPA, XPC, ZEB1, ZFYVE26, ZFYVE27, ZNF335, ZNF408, ZNF423, ZNF469, ZNF513, ZNF644
Column: MGG3-8-e1184-s001.xls-Supplementary_Table_1-Unnamed_1
Caption: capture exon capture regions of 792 genes associated with common Inherited eye diseases (Table **S1**)  Click here for additional data file

Paper: PMC7196472
